Gene lists read by software from the paper's tables and supplementary files (Rummagene). Names were converted to human gene symbols, whatever the organism studied; row order is not kept.

Genes (11): CCL4, IL5, TNF, IL2, IL6, CXCL10, CCL2, IFNG, IL15, IL10, IL17A
Column: JIA2-24-e25844-s001.docx-0-Cytokines
Caption: Table S1. Fold changes of cytokine levels on Days 15 and 29 from their baseline for 48 people living with HIV and latent tuberculosis infection who received daily isoniazid plus rifapentine and coformulated bictegravir/emtricitabine/tenofovir alafenamide concurrently Table S2. Clinical characteristics of the participants who failed to achieve plasma HIV RNA < 50 copies/ml on Days 15 and 29. Table S3. Changes of isoniazid (INH) and rifapentine (RPT) concentrations after concurrent use with coformulated bictegravir/emtricitabine/tenofovir alafenamide Table S4. Treatment completion rate and adverse events of 1‐month course of isoniazid plus rifapentine in 48 participants receiving coformulated bictegravir/emtricitabine/tenofovir alafenamide Table S5. Solicited adverse events of 1‐month course of isoniazid plus rifapentine in 48 participants receiving coformulated bictegravir/emtricitabine/tenofovir alafenamide  Click here for additional data file

Paper: PMC8614225
